Paper: PMC3590415
Gene lists read by software from the paper's tables and supplementary files (Rummagene). Names were converted to human gene symbols, whatever the organism studied; row order is not kept.

Column: 10545_2013_Article_9585.nxml--Level
Caption: areas of the spinal canal and cord are summarised in Table 4 and Figs. **5**  Spinal cord antero-posterior diameter, transverse diameter and RAPTC1C2C3C4C5C6C7
Genes (6): C5, C3, C6, C7, C4A, C2
